Gene lists read by software from the paper's tables and supplementary files (Rummagene). Names were converted to human gene symbols, whatever the organism studied; row order is not kept.

Genes (36): JUN, PLAU, SPP1, MMP3, CTSD, CAV1, IL1B, SERPINE1, CTSL, PPARG, CTSB, MMP1, CCR5, CSF1R, NOS2, CXCL10, CTSK, HIF1A, TGFB1, MMP7, COL1A1, PDGFRB, ERBB2, DPP4, CCR2, ICAM1, CXCL11, HMOX1, JAK2, STAT1, MMP9, KIT, CDK1, IRF1, VCAM1, CXCL2
Column: CCHTS-29-16-2304_SD1.pdf-3-Protein

Genes (37): CA2, PDE5A, GJA1, PARP1, ODC1, PTGS1, NR1I2, PLAT, DUOX2, INSR, BIRC5, THBD, H1-0, CCNB1, PIK3CD, AHR, RXRA, CDC25B, ABCB1, NCOA2, ERBB3, PLA2G2A, CPT2, F3, HSPB1, ALOX5, SLPI, PTAFR, NR1H3, TK1, CPT1A, NR3C2, FYN, HSPA5, CYP3A4, CCNA2, HSD11B1
Column: CCHTS-29-16-2304_SD1.pdf-4-CCR1

Genes (24): BACE2, CES2, PIM2, CTSH, CHKA, MAP3K12, CA4, EGLN1, PIM1, PDE4B, PDE3A, CA12, SLC5A1, GLA, AKR1B10, DHCR7, EPHX2, HSD11B2, MAOA, CA1, ADH1C, PCOLCE, GABRA2, PSMB5
Column: CCHTS-29-16-2304_SD1.pdf-5-PNP

Paper: PMC13684974
